Gene lists read by software from the paper's tables and supplementary files (Rummagene). Names were converted to human gene symbols, whatever the organism studied; row order is not kept.

Genes (6): TNNI3 MYH7 MYL2 TPM1 TNNT2 MYBPC3
Column: IJPH-45-329.nxml--Gene
Caption: Mean heterozygosity (MH) and polymorphic information content (PIC) of each marker are presented in **Table 3**  Mean heterozygosity (MH) and polymorphic information content (PIC) of selected markers in 50 unrelated samplesMYH7MYBPC3TNNT2TNNI3TPM1MYL2

Paper: PMC4851747
